Source: Rummagene, which extracts columns of genes from supplementary tables. Genes are given as human symbols even where the study used another organism, and not in the table's order.

Genes (27): LATS1, MAPK8, ITGB1, PALS1, LAMB1, DOCK1, YWHAG, COL4A1, ACTN1, COL4A6, NCOR2, LAMA1, SHC1, APH1A, LAMC1, PARVB, LRP5, ADAM17, SCRIB, SMURF2, COL9A3, SHC4, VCL, CAPN2, PDGFB, DVL1, INVS
Column: fcimb-10-00307.nxml--Novel
Caption: of 18 of these genes has been associated with cervical cancer previously (referenced in **Table 1**)  Known and novel stemness-associated genes which associate with poor 5-year survival in cervical cancerITGB1LATS1SHC1DOCK1ACTN1ADAM17LAMB1NCOR2YWHAGINVSDVL1SHC4COL4A1LAMC1PDGFBLRP5PARVBSCRIBSMURF2CAPN2MPP5APH1AVCLCOL9A3LAMA1COL4A6MAPK8

Paper: PMC7330094
